Gene lists read by software from the paper's tables and supplementary files (Rummagene). Names were converted to human gene symbols, whatever the organism studied; row order is not kept.

Genes (6): RNF146, CUL4A, AGK, USP15, SPIN1, TEAD1
Column: JCMM-27-3090.nxml--Unnamed_0
Caption: The above data indicate that miR‐**3**  The correlation of miR‐3133 and its targetsLowCUL4AHighUSP15SPIN1AGKTEAD1RNF146

Genes (15): MDM2, CD44, MDM4, SPIN1, AGK, TP53, RNF146, CUL4A, LATS2, CCN1, GAPDH, USP15, TEAD1, CCN2, BBC3
Column: JCMM-27-3090-s001.docx-0-Gene
Caption: calculated using the 2−ΔΔCT method. The PCR primer sequences used are listed in Table **S1**  Data S1:  Click here for additional data file

Genes (16): RNF146, CUL4A, AGK, CD44, YAP1, BBC3, CCN2, LATS2, GAPDH, MDM2, TCEAL1, USP15, SPIN1, MDM4, TEAD1, CCN1
Column: JCMM-27-3090-s001.docx-1-primary_antibodies
Caption: calculated using the 2−ΔΔCT method. The PCR primer sequences used are listed in Table **S1**  Data S1:  Click here for additional data file

Paper: PMC10568676
